Paper: PMC3662697
Gene lists read by software from the paper's tables and supplementary files (Rummagene). Names were converted to human gene symbols, whatever the organism studied; row order is not kept.

Column: pcbi.1003068.s007.xlsx-Sheet1-regulating_gene
Caption: Figure 6. The frequency of each edge detected in 100 runs is given in **Table S2**  Edges of the gene network in Figure 6 inferred with the SML algorithm and edges detected with AL and QDG algorithms. (XLSX)  Click here for additional data file
Genes (10): FCRLA IGH HLA-DQB1 HLA-DPA1 HLA-DQB2 HLA-DRB4 IL4I1 HLA-A HLA-DQA2 HLA-DRB5

Column: pcbi.1003068.s007.xlsx-Sheet1-target_gene
Genes (8): IGH HLA-DQA2 HLA-DQB1 CD47 HLA-DRB5 HLA-DRB4 HLA-A HLA-DPA1

Column: pcbi.1003068.s006.xlsx-Sheet1-Gene_ID
Caption: each gene, and HapMap SNP IDs of the associated eQTLs can be found in **Table S1**  Thirty nine immune-related human genes used to infer a network. (XLSX)  Click here for additional data file
Genes (30): FCRLA HLA-DRB5 VAV2 TAPBPL IL4I1 TNFRSF10A HLA-DQB1 LY86 TCL1B LILRA1 ANXA5 IL24 CTSB TAX1BP1 HMGB1 HLA-A FASTKD4 HLA-DRB1 C1S APOBEC3B CD47 S100A10 CD163L1 S100A11 C1QTNF6 IGHMBP2 TNFSF13B S100A13 NT5E AIF1

Column: pcbi.1003068.s006.xlsx-Sheet1-Gene_name
Caption: each gene, and HapMap SNP IDs of the associated eQTLs can be found in **Table S1**  Thirty nine immune-related human genes used to infer a network. (XLSX)  Click here for additional data file
Genes (23): S100A13 S100A10 HLA-DQA2 FCRLA CTSB ANXA5 TAPBPL CD47 IGHMBP2 LILRA1 TNFSF13B TCL1B HLA-DRB5 FASTKD4 APOBEC3B HLA-A NT5E LY86 TNFRSF10A HLA-DQB2 C1QTNF6 VAV2 IL4I1
